Paper: PMC8440825
Gene lists read by software from the paper's tables and supplementary files (Rummagene). Names were converted to human gene symbols, whatever the organism studied; row order is not kept.

Column: fcell-09-702240.nxml--Unnamed_3
Caption: SFPQ, MAPK signaling (RPS6KA1), gene expression (NOTCH2), ubiquitin mediated proteolysis (CDC20) and interleukin signaling (TNFRSF1**4**)  Top twenty down-regulated genes in macrophages following infection with various Leishmania species57BL/6 mice peritoneal macrophagesL. donovaniIDENSG00000121933ENSG00000220008ENSG00000127533ENSG00000150681ENSG00000179144ENSG00000137834ENSG00000245848ENSG00000257108ENSG00000107719ENSG00000180340ENSG00000152804ENSG00000136457ENSG00000234432ENSG00000134222ENSG00000163606ENSG00000004799ENSG00000177599ENSG00000204131ENSG00000196934ENSG00000213203
Genes (19): CD200R1, CEBPA, CHAD, F2RL3, FZD2, GIMAP1, GIMAP7, HHEX, ID1, LINGO3, NHLRC4, NHSL2, PALD1, PDK4, PSRC1, RGS18, SMAD6, TMIGD3, ZNF491
